Paper: PMC8523254
Gene lists read by software from the paper's tables and supplementary files (Rummagene). Names were converted to human gene symbols, whatever the organism studied; row order is not kept.

Column: BMRI2021-5516218.nxml--Gene
Caption: 6(b)) were the opposite. Gene Ontology of 5 hub genes was performed through Metascape (**Table 4**)  Gene Ontology of 5 hub genes through MetascapeFOSBIL33GREM1MMP11SPP1
Genes (5): FOSB, GREM1, IL33, MMP11, SPP1
